Gene lists read by software from the paper's tables and supplementary files (Rummagene). Names were converted to human gene symbols, whatever the organism studied; row order is not kept.

Genes (7): B2M, BAK1, CDKN2A, MME, PCNA, PTGS2, TP53
Column: dp1402a47.nxml-Table_2-Biomarkers

Paper: PMC11135932
